Paper: PMC7237216 (part 2 of 2)
Gene lists read by software from the paper's tables and supplementary files (Rummagene). Names were converted to human gene symbols, whatever the organism studied; row order is not kept.

Column: elife-54279-supp5.xlsx-cone_PR1-gene
Genes (282): TACC2, STAT5B, HCN2, ITGA11, GLO1, KCNN1, HSD17B7, CKMT1A, SPTBN2, CUEDC1, DACH1, SFMBT2, TMEM132A, GOT1, NKAIN1, PYGL, PLPP3, KBTBD11, TRIP12, ZNF804B, ARNT2, CLMN, RXRG, BSG, AP3B2, FAM53A, TPI1, YBX3, TLE5, NRIP1, CLSTN3, TMEM198, GDPD5, KLHL35, LRRC75A, AMER2, SRRM4, SPOCK3, TNFRSF21, SLC12A2, TCP11L2, RGS12, IMPG2, RGCC, NLK, MAP4K4, MSI1, VASH1, PRDM1, MXRA7, ABCC5, GADD45A, LIMD2, NFIB, TEAD1, IDI1, ACKR3, NHSL1, ADAMTS3, RASSF2, HIP1, SV2B, TDP1, NRN1L, MFAP3L, RGS3, SOWAHC, BTBD8, GPM6B, PAQR9, YPEL5, RBP5, LRRC3C, PLCH2, IDH2, SYT11, ZNF804A, NPDC1, SLC4A4, ARL4A, DSEL, ANKRD33B, GNG13, PDE3A, ABCG1, SREBF2, UBE2L6, TRNAU1AP, RASSF8, ETV1, RPS26, CYP51A1, NR2E3, ZFAND3, KATNIP, PGM2L1, TSPAN7, CDH2, FAM53B, KCNK3, RELN, CORO2B, ATP11A, DSCAM, ZDHHC5, SELENOW, OTX2, GTF2IRD1, AUTS2, CBFA2T3, TRHDE, SPTSSA, CDC42BPB, REPS2, RIMS1, GABARAPL1, AK1, MAP2, IQSEC3, GPX4, PTPRO, FDPS, ATOSA, ANKRD31, P3H3, CPE, TUBGCP5, ZIC3, RTN4RL2, SYNGR1, KRAS, ABCG4, FSTL5, DCTN1, IMPG1, PNRC1, HMGCR, PDE6B, NR2F1, ENC1, STARD13, EIF3G, NXNL1, PLXNB2, RDH5, SAT1, SLA2, LDB2, LINGO2, CA10, UST, NRXN1, DIXDC1, RAB39B, DIRAS1, BCL2, MRAS, GLDC, PHLDA1, NEK6, CHST2, PSMC6, FDFT1, KCNH6, PCDHGC3, PIK3R3, DOT1L, SMARCA4, EVX2, ZBTB20, COPS9, SNTG1, SLC24A3, HTRA1, DTNBP1, SMAD7, SGK1, NEUROD1, CKAP4, TMEM237, ACTG2, NACAD, UNC119, FASN, BAZ1A, RFX5, CCND2, PLCG1, EIF3M, SMAP1, RPS25, MTUS1, SH3BP4, GRIA2, PHLDA2, ALAS1, PKIB, RAPGEF5, PTPN13, MAP1A, RBP4, FOXO3, RSBN1L, TBX2, CCSER1, SNRNP25, CHD7, PLEKHG5, CDH12, RAI2, RALGPS2, ARHGEF11, MEIS2, CADM1, AGFG1, SLC1A4, TPRG1L, AGAP1, PCBP3, GREB1L, MTA3, SNX6, TWF1, RAP1GDS1, TTC8, BTG2, MYCL, SELENOI, MSMO1, SYNE2, WIPI1, PCBP4, SHANK3, QSOX2, GRIK1, COCH, CLSTN1, CA2, INSM2, EIF3F, MAN2B2, RTN4RL1, ATP5MC3, ZNF516, SLC16A6, B3GAT2, CD5, YPEL2, IPMK, GPC2, DNAJB2, MXD4, ALDOC, ENO2, FSCN2, NFASC, EML5, WSCD2, SFXN3, TP53INP1, PSD, CNKSR2, LHX4, GSE1, CDH22, CASZ1, SLK, CDK2AP2, NDUFA10, COL18A1, RPS19, SAMD7, TMBIM4, NTNG2, C1orf167, SEMA7A, LRFN3, DIO2, SH3KBP1, CHGA, BTG1, SLC43A3

Column: elife-54279-supp5.xlsx-cone_PR2-gene
Genes (451): DNAJC5, MTSS1, GRIA2, C14orf132, UNC13D, TMEM237, TNFRSF21, FNIP2, ENO2, PAQR9, GNGT2, LMO4, EHBP1, PCMTD1, DIPK1B, RXRG, GTF2IRD1, CORO2B, IGFBP2, SREBF1, RASSF2, SMPD1, PLEKHG5, MYNN, TENT4B, CKAP4, RNF208, AP3D1, ZFAND3, DIP2B, SERINC5, BCL2L1, APLP2, CLSTN3, IGF2BP2, LRRC3C, PARP6, ADGRV1, PDE6H, NTRK3, MAP6, HSD17B7, PLCH2, MRAS, ACKR3, EGFLAM, CBFA2T3, ARHGEF6, TPBGL, CKMT1A, C1orf167, NR2E3, LRRTM4, KCNH4, TP53INP1, SLC23A2, RASSF8, HMGCR, STX3, CABP4, LRRC59, NLK, GDPD5, EML5, PYGL, BCAT1, HSP90AB1, DGKE, SAMD10, DIXDC1, GAS2L1, CNOT6, RP1, GRIK1, SGK1, GNG13, PPL, FIBCD1, SMAD7, SELENOS, CLSTN1, JAM3, SLAIN1, TRIM35, CDC42BPB, FOXO4, CDKN1B, OPN1LW, EPHB1, DIRAS1, RGCC, PIK3R1, DHCR7, SLC24A3, TMEM132A, CYTH1, SERF2, SPEG, MAPK8, ROBO2, ABCG4, NPHP4, SMARCC1, PKN2, GNAT2, TECPR2, GPX1, MEA1, CDC42BPA, LDLRAD4, LIMCH1, PTN, TRIM9, LAPTM4B, NEUROD1, MEIS2, TMEM138, TMEM198, GREB1L, EDIL3, ITPRIPL2, BTG2, MYO5C, TWF1, BICD2, DGAT2, PSD2, CYP51A1, CTNNA1, KATNIP, MAP4K4, KIT, LIMD2, PGM2L1, CHCHD10, ACTB, TPI1, ANKRD33B, ARL9, HEXIM1, HHLA2, HSP90AA1, TMEM135, TOB2, IMPG2, NHSL1, KCTD20, HNRNPDL, CCND2, SNRK, H3-3B, TTYH2, CST3, UBALD1, SQLE, IGSF21, PHLDA2, SESN3, HIP1, CRB2, ANP32A, ARL6IP5, GPX4, PTPRM, AP3B2, JARID2, MB21D2, SEZ6, TCP11L2, RIMS1, NPC2, EPHX2, PEX5, ATP2B4, GHITM, MTFP1, GRID2, SLC4A3, CCDC88C, RAMAC, IDI1, IGSF9B, STAT5B, SYNE1, NIN, KBTBD11, NXN, GABARAPL1, PPIB, RP1L1, STARD13, HAP1, ULK1, SDC3, TMEM108, RDH5, GALNT9, RAPGEF5, CNKSR2, KCNK3, CHMP5, FSCN2, ZMYND11, CASZ1, DPYSL3, KIF16B, YBX3, GZMM, STXBP1, AKAP9, SFXN3, BZW2, PAN3, ANK2, AACS, BRK1, GNB5, DDIT3, WSCD2, CCSER1, SELENOW, ENC1, KIF3C, ATP2A2, IQSEC3, NACAD, OAZ2, FSTL5, PYCR1, CNPY2, MXRA7, RS1, RDH12, KLHL35, HSP90B1, LYST, KLHL2, FDFT1, SPATA20, ITGA11, NTNG2, PRDM1, SNX6, ZNF804B, ARL4A, BRD2, EML4, FAAH, MAGI1, ODC1, PDE6B, TTC8, TP53INP2, RSF1, FRMD1, ZNF609, NEK6, EXTL1, MAK, CPE, ZIC3, KIF25, PLS1, PKIB, PTPN13, RHPN1, NCBP2, RAI2, DAB2IP, UST, FAM76B, RNF130, CADM1, NPDC1, ATP6V0A1, SOS2, CTBP2, KIFAP3, UNC5B, MSMO1, PPP1R12A, MFAP3L, SALL1, DSEL, PCBP2, TCF12, PSD, SLC29A1, HTRA1, CRNKL1, ALDOC, GTF2B, SEC14L5, SDK2, LURAP1, GPC2, ANTXRL, DACH1, NRIP1, NFASC, RASGRF2, SELENOI, RAVER2, CREBRF, CASTOR2, RGS3, CDH18, ATP11A, DYNC1I1, EZR, BCAP29, TLE5, RREB1, CHD7, SYT11, FBXO32, NRG4, UBE2L6, MAMLD1, ITM2B, FOXO3, ETV5, ACY1, DTNBP1, BTBD8, RTN4RL1, HSPB9, NAV1, TDP1, NCOA1, BTBD6, GAB3, OSBPL1A, TAF7, EPHA3, ARHGAP24, ACVR2A, DOCK3, KLF9, IGFBP5, RBP4, IP6K1, ABHD17A, PNRC1, HMGCS1, VASH1, CCDC50, KGD4, CNTFR, EPB41, TSC22D3, RFX5, TPD52L1, DHRS3, MYCL, APP, ZBTB18, SAMD11, CDH12, HCN2, CAD, SV2B, THRB, CXXC5, SAT1, RAB11FIP4, DCTN1, DACT2, INSIG1, PDIA6, PCBP4, PIK3R3, RALGPS2, NRN1L, SYNPR, DCLK1, SYNGR1, TBC1D10A, NTM, TUB, LHX4, FAM53B, SLC16A3, MTA3, ACOT7, SPTBN2, KIAA0513, ENOPH1, KCNH6, PLEKHG4, FDPS, CLUH, GHDC, LASP1, SCG3, ZNF516, NECTIN1, RAX2, KRAS, ASH1L, NOL9, ARHGAP12, CASP6, PTBP3, EPN2, CCDC85C, MTCL1, DOT1L, RBP5, OTX2, AJAP1, ADAMTS3, WIPI1, ISL2, ATP5ME, CBY1, SREBF2, MAP2, ARF6, LSS, HCRT, NANOS1, PPP2R2B, CD63, CHST10, ZC3H13, ETFA, HSPA5, TRAPPC10, CETN3, TACC2, SEC61G, SEMA7A, TEAD1, NDFIP1, TPRG1L, SOWAHC, YTHDF2, BSG, OAT, PLEKHB1, SPPL3, EPB41L4A, SIGMAR1, MED13L, SAMD7, UNC119, CLMN, ABCC5, CYRIA, PHF20

Column: elife-54279-supp5.xlsx-cone_hPC-gene
Genes (431): SPAG5, SMC3, UBE2S, CENPI, EPB41, FBXO5, EEF1B2, TNFRSF21, TCERG1, NEK2, DIAPH3, NET1, HMGN3, FAM76B, MAP2, RFC1, TRAIP, NR2E3, CSNK1G1, IGDCC3, XPO1, ASF1A, NCAPD3, GKAP1, DACT2, PTMS, CCDC85C, PBK, MAK, PLK4, NUP85, WTIP, AHCY, NDC1, HAUS6, ACAP2, GRIK1, PSD, MCM6, CCDC15, GTSE1, DEPDC1B, ARL6IP1, TAF10, EGFLAM, DSN1, HJURP, NSD2, STX2, TOP2A, SAMD10, ANKLE1, NUSAP1, ROBO2, GPR27, NOL9, UBE2T, TUB, HNRNPA3, H2AZ1, PDZD11, EPB41L4A, KIT, THRB, TIPE1, ODC1, HCRT, CDT1, ATAD5, RP1, HMGN5, ATAD2, PRC1, NUP50, SAPCD2, SELENOI, RIMS1, CENPH, CIT, MAP4K4, LNPK, SKA2, TERF1, CKAP2, RASSF8, TCF12, TUBB, OTX2, KCNH7, KIAA1143, CNGA3, DGUOK, KCTD3, CDKN3, GPSM2, KIF11, PLEKHG5, SHANK3, ARHGAP11A, CCNB3, C1orf167, SDC3, E2F2, CDCA7, CLSTN1, MTCL1, ETFA, SPOCK3, TPX2, CSE1L, PRDM1, FAM53B, CBFA2T3, SMC4, SH3KBP1, RAVER2, PRDX3, SGO1, IMPG2, COBLL1, ZNF367, ENO1, KIF20A, MSMO1, TUBB4B, KIF15, LRP11, NTAQ1, PPP2R5A, TMEM237, NUDT1, HYLS1, REEP5, NCAPD2, NTM, GAS2L3, ANP32E, FANCG, RFC4, MRPL40, CYRIA, CLTA, PSD2, KIF25, NAP1L1, TMPO, MAGI1, ASPM, CCSER1, EZR, HNRNPA0, RACGAP1, RXRG, CARMIL3, HPF1, TWF1, SRSF7, ATP2A2, CDCA2, RGCC, HMMR, NFASC, PSAT1, TRIM9, OSBPL1A, NUP160, FEN1, IFT20, ERH, TRHDE, KNTC1, CKAP2L, MEIS2, SPDL1, NDRG1, ARF6, SP3, MACROH2A2, ACSF2, AAAS, G2E3, KCTD20, SELENOW, KBTBD11, LBR, MIS18A, RHOA, E2F8, CHTF8, CENPA, PDE6D, LIMCH1, EML5, RIF1, MFSD2A, RAPGEF5, TSC22D1, TKT, ALYREF, CNRIP1, DRAXIN, PPP2R2B, SNRPA1, DLGAP5, KRAS, IDI1, PDE6B, TXNRD1, MAD2L1, FOXO3, NDUFA11, ASNS, MAST2, MCM5, PTPN13, ANP32B, TMEM108, MRPS12, KIF20B, RRM1, ARID1B, CENPE, LIMD2, PTPRM, JPT1, KIFC1, KIF18B, HNRNPU, APLP2, HNRNPD, BUB1B, TPD52L1, DNA2, CETN3, CCNF, CNBP, IPO7, DNAJC9, MCM4, CCNB2, DEK, PTGFRN, KPNA2, REV1, CDC42BPB, PRR11, RAD21, SNRPE, HELLS, KNL1, MXD3, NCAPH, RAN, NDC80, HOOK1, POU2F1, ATP2B4, TAGLN3, CDC20, DCK, HNRNPA2B1, BUB1, MAPKAPK2, RFC5, SPC25, PAICS, MKI67, KIF23, TALDO1, SAMD7, MIS18BP1, RP1L1, KIF4A, CDCA3, NHSL1, CEBPG, CAMK1D, KNSTRN, ATR, AJAP1, CDC42BPA, TJP1, POLD3, ESPL1, CKAP5, NANOS1, ATP11A, PA2G4, RRM2, RBP4, NDUFA13, FRMD1, HAUS1, NUF2, PTBP3, FBXO39, KIAA0753, EZH2, PTTG1, SLK, SLC39A6, ABCA4, ADAMTS3, CNTN1, ROCK1, HMGB2, INCENP, ARHGAP19, HSPE1, NCAPG, HSPD1, SPC24, GLRX5, PPL, CHAF1A, CENPF, SACK1D, ARL9, PTPRG, LMNB2, CKS2, CEP55, CENPT, NPDC1, CENPW, ANLN, HTRA1, TYMS, SMAD7, PCNT, EPHA3, PLK1, KATNA1, CCSAP, NMRK2, SELENOT, DUT, DKC1, TMEM135, SUMO3, CBX5, KIF18A, TICRR, PIGBOS1, YBX3, HDAC4, RUMY1, UBE2C, MTHFD2, MTPN, GPC2, CENPS, NIN, HP1BP3, KMT5A, TEAD1, KIF2C, FSTL5, B4GALT6, ELOVL6, CKS1B, ARHGAP24, DHRS3, SAP30, SNRPD3, C1GALT1, CDK1, BRCA1, IGF2BP3, NRN1L, SMC2, HSP90B1, AKIP1, EXT1, CALM2, TACC3, DCTN1, BMP7, PNRC2, MRPL51, RNF130, GCNA, SOD1, RAB11FIP4, ITGA11, RPA3, NCAPH2, WEE1, MRAS, SCG3, SMS, BIRC5, CDKN2C, CENPC, ISL2, SUZ12, PSMC3IP, RAD51, FANCL, MIF, HMGN4, UHRF1, TPBGL, NEK6, POLA1, C22orf39, KIF14, HMGB1, ATP5MC3, NSMCE3, BAZ1B, ECT2, ARL4A, TTK, CCAR1, H2AZ2, CPE, SPECC1L, USP5, NUCKS1, NASP, NEUROD1, H1-10, SALL1, USP1, TCP1, AURKA, PHGDH, TOMM20, MFAP3L, HAP1

Column: elife-54279-supp5.xlsx-HC1-gene
Genes (409): PHACTR3, AGO4, NRG1, NCOR1, ARHGEF12, MVB12B, DAAM1, PRNP, CD164L2, GNAQ, PRDM13, SLCO5A1, RAB30, PNISR, SCUBE1, DIPK1B, SHH, PTCHD1, PLXNA2, NDUFA12, DNMT3A, NCS1, ADSL, EPS15, ZNF644, TCAIM, CHD5, YAF2, MTCL3, RUNX1T1, GNAS, NOVA1, LSM14B, SAMD4A, TMTC2, MTSS1, NCKAP5, PSMG4, TFAP2A, NRXN1, KLHL9, FGF19, PBX1, APP, LRRN2, ATP6V1G1, SSBP4, CELF6, RAB11B, CTBP1, TRIM2, TTYH3, GRIK3, ONECUT2, TMEM121, SLC4A5, NR6A1, CHD4, RNF157, FEZ1, NT5DC2, TMEM100, EEF1A2, DYM, GMEB2, RGS3, RASSF2, SEZ6L, MXRA7, FYN, SLC25A22, ZBTB47, LZTS3, SH3BP5, ELMO1, NCOA1, PPDPF, RFXAP, TRIO, TCERG1L, KCTD15, CDK5R1, SELENOM, LDHA, PGBD5, RERE, TOX, TLX2, BIN1, TMSB4X, SPRY2, HDGFL3, ATP2B1, NDRG4, ATP11B, NDEL1, MYO9A, CDCA7L, RGS12, ARID3B, RUSC2, RAD50, FIGNL2, ATP6V0E2, TBL1XR1, ATP11A, PCDHGC3, LHFPL6, CRMP1, CTBP2, LMO1, CEP85L, SCUBE3, ATP8B3, CRYBA4, MAFB, FGFR2, MEGF10, SLC30A4, MGAT4A, FGF13, B3GAT1, ARL4C, RORA, DNER, TFAP2E, LTO1, FRMD5, STXBP4, CENPX, LRFN5, ROBO2, OXT, HIF1A, GRIA3, MAPK6, AKAP6, PAX6, MBNL3, FAM3C, FAIM2, NR2F2, DENND4A, ANK2, PLXNC1, RAB11FIP2, WASL, ARPC1A, MLLT1, COX6A1, RASA3, SLIT1, ONECUT3, TLE3, MIMS2, RCAN2, SLC35F1, TFAP2B, SRSF4, GPRC5B, ATRN, RAB6A, SYT1, GPR85, PPM1E, NASP, TENM1, PDE4D, MSANTD4, TAB3, TUBB2A, SLC32A1, SCG5, ADK, COG6, ZNRF2, SCN8A, RPL22L1, CRACDL, MMP17, GCSH, PCDH9, CCND1, PDE7A, NFIL3, GRK4, MSRA, NDFIP1, STMN2, PTF1A, GRIN2B, OSBPL10, TMEM9B, PXYLP1, PDE3A, CHEK1, CHGA, GRID2, OPTC, DYNC1H1, TMX3, LMO4, MYO18B, QPCT, PTPRO, BACE2, EPB41L2, SMAD7, RARRES2, ANKS1A, KTN1, KCNK9, SSTR2, FXYD6, CPLX2, SMURF1, ZNF385A, UBE2E2, CPEB3, CAPN10, GPRIN3, ACTB, CDK5RAP2, AAR2, TBC1D16, PLCL2, AGPAT2, GTF3C6, RBM5, MDGA2, WASF3, ARHGEF1, SAMD11, ANKRD44, FAM110C, ADGRL2, NRXN3, PSMB2, PLK2, TNRC6C, VIM, FGF12, PCDH8, CDC42EP4, ITFG1, RUNDC3A, MIB2, PUM2, GRIN2A, GNG2, PCBP3, SP4, GRM4, HLF, MYT1L, RAP1GAP2, IGSF9B, BCL11A, KCTD1, ARL4A, SH3BGRL, GRIA4, FBRSL1, BRD3, DYNLL1, SALL3, IER5L, GREB1, TPM3, CENPV, TMSB4Y, KLC1, TRAK1, NGF, ZEB2, CLMP, TNRC18, BTBD3, SCMH1, NAV1, ZNF608, DUSP23, CADM2, DYNC1LI1, HDAC7, PDE9A, DDX17, ASCC1, ZCRB1, FCRL4, ATP2B4, ATP6AP2, FAM110A, TMTC4, SIX6, HCFC2, TMEM47, DKK3, ADD2, TFAP2C, PGAM1, INSR, CALM1, TSC22D1, AZIN1, CHD6, ZNF385C, DLGAP4, TANC2, MAB21L2, OGT, RBFOX2, SORCS1, LRRC4C, TNC, GABRG2, CLN6, TSHZ1, GAPDH, EPS8, FLRT2, ARF4, CACNG2, CAMK2N1, RAB3IP, RPRD1A, PLXNA1, FABP5, NETO1, TSHZ2, PPM1A, MMD, MAB21L3, RET, CELF4, SNRK, AMN, SH2B2, LSAMP, RUFY3, ZNF703, HIC2, BICD2, HTRA1, SBK1, MSI2, SYNGR1, ESRRG, CLCN4, BRPF3, FAM89A, KIF1A, DACH2, LIN7A, PLPPR3, COL6A2, BARHL2, FRMD3, GINS3, PCDH7, SIK1, BHLHE41, KIAA0408, HMGN5, DIS3L, MAN2B2, FAM171B, CAV3, KIF21B, MEGF11, BRINP1, NRG3, CASZ1, PPP1R13B, PTPN21, PTMA, NETO2, ANP32A, INA, RNF103, LNP1, CCDC177, NT5C2, CBX1, ATP1B1, SIPA1L2, APC, HIVEP3, SAT1, HTT, PLCL1, ELMOD2, NOP2, SHC1, ONECUT1, DACT2, FERMT2, PALM, PROX1, GNAI1, TCF20, SHD, SYT4, LHX1, NUAK1, SRXN1, SPOCK2, ATP5IF1, NXN

Column: elife-54279-supp5.xlsx-HC2-gene
Genes (301): MLLT11, GMEB2, MYT1L, COX6A1, RASGEF1C, MYLIP, LRRC75B, LHFPL6, LRCH2, GRIN2B, ZNF503, FAM171B, CENPX, RAB3C, RNASEK, MAPK6, HIF1A, ACTL6B, GPM6A, CSDC2, CHEK1, FBRSL1, TMSB4X, TFAP2A, MAB21L2, NRXN3, TMOD2, PTPRG, RHOF, SH2B2, CABP1, ZEB2, FABP5, RUNX1T1, KBTBD11, FEZ1, ELMO1, SOX11, H2BC17, KCNH2, DAB2IP, RUSC2, NDUFB9, RTN1, CALB2, NRXN1, ISL1, NCOR1, CHGB, DNMT3A, KDM7A, RND3, MMD, PDE3A, OAZ1, NT5DC2, NUAK1, QKI, CTBP1, RCAN2, NDUFB10, KCTD15, DKK3, OLFM1, TNC, SRXN1, EPHB6, TMSB4Y, RBFOX2, ST18, TMX3, DYNC1I1, TOX, SORCS2, NDUFA12, KIF1A, HDGFL3, PDE4D, SYT4, APP, GRIN2A, FRMD3, PCDHGC3, DNER, SEZ6L, SCG3, TMEM9B, LTO1, PLK2, DUSP23, PLPP1, NME2, RGS3, CPLX1, RBM5, INKA2, PLPPR4, LAPTM4B, FAIM2, ZNF532, IMMP1L, SPRY1, PHF14, ZFHX3, KCTD1, PAX6, RTN2, SOX3, NAV1, KCNC1, PRNP, GRIA4, EPHB2, NR6A1, CNTN4, B3GAT1, SLC32A1, KLC1, TMEM100, GPRC5B, PHF21B, SHH, PTPRZ1, TTYH3, HMX1, PNISR, EVL, SORCS1, SBK1, GABRG2, FERMT2, CTBP2, FGF19, ZNF488, FRMD4A, MEGF10, MAB21L1, FAM117B, HIKESHI, NCKAP5, TMEM150C, KLHL35, EFNB1, CHD4, TRIM2, PRDM13, CAPN10, DPYSL4, KCNS1, CHRNB3, SKI, CLMP, NKAIN4, GRK4, ZNF644, PCDH8, GNG2, CENPV, PMEPA1, PAK3, DYNLL1, SHD, PLPPR5, SOX13, POU2F1, STMN3, MTSS1, SSBP4, KDM5B, PROX1, NRG3, MAST3, FYN, FAM89A, SPOCK2, FXYD6, SSBP3, CDK5R1, MED13L, CRYBA4, PXYLP1, PAPPA, NCS1, METTL6, ADD2, SLIRP, PCBP3, CADM2, FAT4, NDEL1, LRRC4C, CACNG2, PARP8, TMCC3, BARHL2, AGAP1, CD164L2, NHERF1, CRMP1, RBFOX1, TMEM200B, PLXNA1, CD82, AZIN1, CELF4, NFIL3, SIRT6, UBE2E2, MDK, WDFY2, TFAP2C, VIM, SKIDA1, NOVA1, GPR85, ISLR2, KCNAB2, PLXNA2, NAV2, MAFB, TFAP2B, SH3BGRL, TNIK, INA, FCRL4, COPS9, PHC2, CHRNA7, COMMD1, MGAT4A, GAPDH, H4C4, NETO2, RAB3IP, ENY2, FIGNL2, DUSP14, ACAP3, ZNF385C, CA2, FAM43A, TMTC2, CEP170B, TMEM255A, PPIA, RFX7, TENM1, GPM6B, ARHGEF12, MIMS2, GPR27, ZNRF2, PTMA, LIM2, EEF1A2, OSBPL2, NRIP3, SLIT1, MID1, MSANTD4, LRRN2, NRP1, FAM110A, SAMD12, CLVS1, SH3BP5, FAM124A, CCND1, SLCO5A1, HSP90AB1, ZFHX4, GCSH, YAF2, SHROOM3, TFAP2E, ATRN, ONECUT2, KIF21B, ONECUT1, TRAF4, GRIPAP1, LYPD6, GPATCH11, CRACDL, CORO1C, ELP4, KLHL9, PTF1A, DAAM1, TOX2, BTBD10, LDHA, EPB41L2, LSAMP, TNRC6C, COG6, TMEM132C, KIF13B, GRIA3, KCNH7, CNP

Column: elife-54279-supp5.xlsx-RGC-gene
Genes (553): ADAM23, DPF3, RUFY3, SLIRP, CRIP2, AGRN, CCT4, NAV3, IMMP1L, APOA1, REXO2, RABGAP1, RNF44, SULF2, TRAK1, EDIL3, C1QBP, DIS3L2, AMFR, TMSB4Y, ENOX1, NEO1, TP53I11, TUBB2B, TUBB2A, NEXMIF, TCF12, KCTD7, DNMT3A, ELMOD2, KCNK10, KCNB1, CALM1, GAREM1, MAP1S, ARFGEF3, NKAIN1, VAT1, ARPC4-TTLL3, NREP, RTN1, SOCS4, ASTN2, IGDCC4, MGAT3, CDCA7L, MGARP, GNAI2, IER5L, SH3BGRL3, ABRACL, LDLRAD4, KAZN, CADPS, YWHAZ, PSD3, ACOT7, TAF15, CFL2, CACNA1E, PIP4K2B, TMEM161A, CNR1, MEF2B, SLC43A3, PELI2, NSG1, MACF1, RUSC2, CDH12, PAX6, ATP5F1B, IMPDH2, NOL4, ANXA6, NBEA, SLC22A23, DPYSL3, CCDC177, FOXO6, POU4F3, RABGAP1L, ATP1A1, EPB41L3, SETBP1, ACVR2B, RTN4, CNTN2, DLX1, CLVS2, SERINC1, SACS, AHR, FYN, UNC5D, TSPAN13, ADK, CXCR4, ACTC1, NEFM, MAST3, RAP1GAP, TMEM35B, FGF13, KIAA0930, JARID2, ST18, TMEFF1, KLF7, SHROOM2, ARHGDIG, SNCB, RAB6A, TMEM63C, NKAIN4, PDE6G, ITGA6, SP8, OAZ1, MYO18A, MAP1B, KIAA0408, PFN2, FAM20C, DLGAP4, FEZ1, BASP1, CHMP3, PRUNE2, PPP3CA, SOX12, NFIC, SIPA1L2, MAPK1, TPD52, PXYLP1, APC, FRMD4A, AFAP1, FKBP1C, BCAR1, VAPB, AKAP6, SEMA6A, DAB2IP, GRIPAP1, TUBB, HEY1, TMEM200C, POU4F2, CUX2, MDK, RALGDS, PCSK2, GMEB2, CHRNA7, RBFOX2, EBF2, CDC42, GPR137C, SHF, DOK4, PIK3IP1, ANK2, EPB41, SLC25A14, TTC9, NTM, NR2C2AP, GDI2, SUSD6, ADGRL3, NUBPL, GNB4, SACK1A, NEFL, GLUL, TTC1, AP2B1, TMSB4X, RAX2, AKAP12, NTNG1, SCG5, TMSB15B, CSDC2, RASGEF1B, STMN4, ANKRD50, RAB11B, CRELD1, IPO13, TCF24, MSI2, FBXL16, TTYH2, PRPS1, LAMTOR5, SULT4A1, CRYBA4, C1QTNF4, CHMP4B, DDIT3, CELSR3, GNG10, SEMA6B, NSG2, ATP5MG, HK1, PRDM8, SKI, RPIA, ATP11C, AFDN, TPPP3, KLC1, TRUB1, CACNG5, SYT7, SMTNL1, CCT5, GRIN2B, PDZRN3, RAB3IP, SATB2, HERC1, ZYX, PLXNA1, MDH2, KIF1A, JAKMIP1, SIX3, SRSF5, BTBD17, MBP, DYNC1H1, ROBO2, SLC12A9, TMOD2, TMEM151B, EXOG, SMUG1, ADGRV1, MAPT, OPCML, IGDCC3, RBM24, CPEB2, CASKIN1, STMN1, S100A10, DCXR, TBC1D30, C14orf132, CDK11A, BRINP1, SRGAP1, MTCL1, TUBB3, ASIC4, MARCKSL1, PAK1, OAZ2, SPTBN1, OLFM1, DHRS11, SLCO5A1, KLF10, LZTS1, ZNF648, CASP3, IDH1, DPYSL4, NDUFV2, NDUFA12, DDAH1, PPDPF, SH2D3C, FBRSL1, GSE1, GNG2, CELSR2, DAAM2, PKM, TNIK, UCHL3, PACS1, BAHCC1, SCG3, NCAN, NDST1, NHSL3, SLC8A1, GAP43, SCHIP1, JPT1, TMEM243, ARL8A, XKR7, POLR1D, ACAP3, RAB3A, DST, PLCL1, KLHL9, FAM163A, MMP15, PAG1, ZFHX4, SSC4D, CRMP1, IGSF3, RPRML, ARPC2, HIP1, MAB21L2, UCHL1, MAPK8IP1, ADCYAP1, TUBA1A, LFNG, SLC45A3, ELAPOR2, POU6F2, PFDN1, ZDHHC20, MEX3A, SP4, EXOC6B, SYT1, COMMD1, REEP1, C3orf70, SNCG, RAB1B, UBTD2, PHLDA1, ACTB, ARHGEF9, GPC1, EBF1, STMN3, NIPA1, ACTG1, MBNL3, GPRC5C, CDKN1C, THSD7A, IFI35, TPMT, PALM, B4GALT2, GNAL, DACH1, MAP2, NRG1, CDK14, HSP90AB1, SYNJ2BP, CHGB, OSBPL5, CRABP1, RHOU, PHACTR3, SPAST, CAMK1D, MYL6, KIDINS220, ARPC1A, SYT4, NCS1, XPR1, ELAVL1, ISL1, MARK1, HUNK, MPC2, PLEKHO2, NSMF, PBDC1, CAMSAP1, ANGPTL4, STMN2, PIM3, MAPK10, HECTD4, HSPA12A, MAPK12, DCBLD2, LINGO1, KLHL36, CDK5R1, DCLK1, TAC3, LCOR, FOXD1, KIFAP3, MINDY4B, RBPMS, KCTD2, PHC2, GPM6A, RBPMS2, SHISA6, FABP5, SLC38A1, MLLT11, RBPJ, HS6ST1, PARD3B, OLFML2B, NHLH1, PRKCA, NTMT1, LINGO3, YWHAG, MGAT5B, MRPS28, CLASP1, CAMK2N1, TNFRSF14, KIF21B, SPTAN1, TTC28, HMX1, BARHL1, SHB, ZNF423, PSMA5, YWHAE, NEDD8, RIMS3, COX8A, SPIRE2, SMIM20, ITM2C, JUN, SEMA4B, TIMM10, DYNLT1, NDUFB7, VWA5B2, SDHAF2, LYRM4, TMCC1, WDR47, MAP3K1, KAT6B, TMEM121, APP, EPHB3, SAMD14, STK32C, PRR7, SSBP3, DYNC1I2, PSMD2, SH3BP5, BPNT2, NPR2, EPHB1, CORO1C, DAPK2, APLP2, UNC5A, DPYSL2, CELF6, PIN4, IGSF21, MYT1, NDUFB9, EMILIN3, BRSK2, AAGAB, NTRK3, CHN1, GALNT17, ZNRF1, KCNQ3, CLMP, HS3ST2, NRN1, CADM1, JUND, RHOB, TMEM132E, NELL2, CTIF, TSHZ2, PDE11A, ATP5IF1, DLX2, MAP1LC3B, CLTB, LRRC55, PDRG1, SLIT1, LRRC75B, ZBTB20, ELAVL4, HECW2, BBIP1, PPFIA2, ECEL1, COX6A1, MRPL54, ARL4C, SLC35B4, PRKAR2A, DLGAP3, KALRN, SEC61G, TMEM163, RAPGEF6, CADM2, ZHX2, MYT1L, DYRK2, SRXN1, RUBCN, MAP6, CPLX2, MYO6, HDGFL3, RPE, LRCH2, KCNH2, DRP2, RTN4RL2, KIF21A, YWHAB, DBNDD1, ADD2, PTMA, PNOC, TMEM255A, DBN1, EBF3, NDUFB1, MYC, BTBD8, ANKRD13B, BZW2, CSRNP1, MMP17, NFE2L1, ATRNL1, SOX11, TRARG1, AMER1, EYA2, DYNLL2, ACTR3

Column: elife-54279-supp5.xlsx-AC_HC_RGC-gene
Genes (132): SUSD6, DTX4, MIMS2, PHLDA2, OLFML2B, CITED4, DDIT4, SP8, EFNB1, EMILIN3, PTF1A, SASH1, NKAIN4, ZNRF2, MYO6, NHERF1, MYT1, SLC2A1, CKMT1A, DLX2, NDUFAF8, CTNNAL1, DHRS3, RCC2, PDRG1, SOX9, ITGA6, PAX6, HES1, STOX2, FAM43A, CSRNP1, POU4F3, NOTCH1, BCL11A, HMGCS1, KLHL36, DLX1, FDPS, PDE3A, APOA1, BPIFB2, TNIK, PIM3, ALS2CL, TPD52, FDFT1, ID4, SOX13, TNFSF10, HEYL, PARP8, SOX11, LDHA, LSS, DYNC1I1, NRARP, TMEM161A, COL2A1, FIGNL2, HEY1, EPHB1, BAMBI, NDUFC2, CDKN1C, ITGB5, PLK3, DAAM1, ENO1, ANKRD11, MYL4, KCNC4, MMP17, RAX, VSTM2A, DNMT3B, ARHGAP32, KCNB1, KLHL25, INSM2, HYAL2, MMD2, METRN, CKB, DAB2IP, FADS2, TACC2, KIRREL3, FRAS1, TXN, SLC16A1, AHCYL2, TNRC18, NUBP2, HES4, INKA2, PALD1, EPHA4, FERMT2, MRPS28, FAT1, DGAT2, STK38L, CHGB, TSPAN5, NPY, BTG1, TOX3, LFNG, NME3, MAML2, AKAP12, PCMTD2, NES, CABLES2, DYNC1I2, CDKN1A, ELAVL2, C1QTNF4, OPCML, CCDC88C, CLVS1, TP53I11, FRMD4A, RPS6KA3, EIF5, PRDM13, TTYH3, ZFHX4, SHISA2, INSIG1, DRG2

Column: elife-54279-supp5.xlsx-New-gene
Genes (340): SYT7, AGRN, SERINC1, ZMIZ1, FAM163A, RNF220, PRDM8, TRPM1, GRIK3, UNC79, UNC13C, GDI2, SLC12A9, SEMA6B, DCX, RTN1, CTNNA2, ONECUT1, MMD2, MYO18A, MAPT, ANO1, CADM2, MAP1B, COX6A1, EPB41, RUNX1T1, PCDH10, SUSD6, SHF, RNF44, TTC28, B4GALT2, SH3BGRL3, ESRRG, AMER2, MAP6, SLC45A3, CSDC2, TMEM255A, NRBP1, PSD3, BTBD17, MBNL3, CASKIN1, PTPRO, TEX2, PIK3IP1, RTN2, NR2F1, PAX6, ASIC4, PLPPR3, NEO1, CBLB, ADCYAP1, DUSP8, SOX5, CRYBA4, CHD4, ROBO1, NCAN, PALM, CRB1, ELAPOR1, BCAR1, NCKAP5, RPL22L1, NRG3, ZNF423, ARHGAP28, RNASEK, TMSB4Y, NRXN3, TMEM132E, ITFG1, HS3ST2, CPLX2, DDIT3, CLTB, INSM2, NEXMIF, KCNA3, TIMM10, COCH, IGSF9B, FOXO6, CHRNA7, ASAP2, PTP4A1, SEMA4B, RIMS3, TAGLN3, SMUG1, UNC5A, FGD3, BRINP2, TUBB2A, TMEFF1, CHN2, ACTG1, PHACTR3, SRSF5, CDKN1A, STMN2, ADD2, MAB21L2, LYRM4, PPP3CA, ZFHX4, CHD5, RBPJ, RAB30, OLIG2, HK1, WTIP, DGKE, KLF7, CLVS2, NREP, UCHL1, GRAMD1B, PPP1R9B, CNTN4, KIF21B, SRRM4, MAP1S, SOX11, SLCO5A1, RUFY3, DCBLD2, CELF6, INSM1, SLC12A2, PAK3, NRXN1, HPS6, LRRC75B, KALRN, PELI2, TK2, CHRM4, IMMP1L, TPCN1, AAGAB, BAZ1A, GSE1, DCLK2, HSPA12A, HIC2, NBEA, NCAM1, GAS6, NOL4, KCNN1, PPDPF, SOX12, MDK, MAP3K13, FEZ1, NEFL, CCDC177, ATP11B, KIF1A, MLLT11, SLIT1, SULF2, NHLH1, MAST3, RALGAPA2, FGF19, ELMOD2, VAT1, DYNC1H1, RSL24D1, GMEB2, CLASP1, MGAT4A, RTN4RL2, GRIN2B, DIXDC1, TOX, DUSP4, GNG2, ZNF608, SETBP1, MAB21L1, TMSB4X, AK1, GADD45A, FGF14, SCG5, CFL2, CLCN4, LRRC3C, TRIB2, CALM1, CCNG1, NALF1, MEX3A, TMEM63C, MBP, TMSB15B, UBE2QL1, NTRK3, NFKBIE, TULP4, KCNH2, PDRG1, PXYLP1, GPC6, JUND, PRR7, ACAP3, SH2D3C, KHDRBS3, TUBA1A, SLC8A3, RBFOX2, CELSR3, ELMO1, TMEM8B, ABRACL, TMOD2, FRY, YWHAG, BRINP1, FRMD4A, FABP6, KLHL36, MYT1L, HSPB9, STMN1, PROX1, NKD1, CNR1, RIPOR2, BAMBI, ACTC1, TNFRSF14, NES, AEN, PPM1E, CSNK1G1, DLL4, C14orf132, AMER1, CACNG5, MDM2, MAPK10, KHDRBS2, RRP12, ONECUT3, ASTN2, CDKN1C, DBN1, LBH, DNMT3A, TMEM151B, VSTM2A, TMTC2, ATP8B3, TPPP3, EDIL3, RAB6A, PODXL2, SIX3, ELAVL4, NKAIN1, SBK1, NPTXR, DST, NRN1, GPR153, SLIRP, FAM110A, TUBB2B, TTYH2, GALNT7, GPM6A, TOX3, NOC4L, GABARAPL2, BCAT1, DRG2, GDF15, ERBB4, BASP1, PLOD2, NCS1, RTN4RL1, TMEM35B, BAHCC1, PPP1R17, CSRNP1, SCN8A, ITGB1BP1, SP8, MED24, RAB33B, ATP2B2, MYBL1, SNCB, EBF3, SEZ6L, MEX3B, RTN4, NSG1, RALGDS, SMIM20, STMN4, RND3, BAZ2A, DAAM1, GRIPAP1, CDK5R1, ECEL1, GZMM, REEP1, STARD4, TMEM47, TCF12, AKAP6, RFX7, NOVA1, EEF1A2, MARCKSL1, ASTN1, CRABP1, TUBB3, CELSR2, MYT1, KIDINS220, KLC4, EBF1, IER5L, MDGA1, PLCB4, PCDHGC3, CLIP2
